Paper: PMC12632048
Source: Rummagene, which extracts columns of genes from supplementary tables. Genes are given as human symbols even where the study used another organism, and not in the table's order.

Column: 40104_2025_1273_MOESM1_ESM.docx-2-Targeting_gene
Genes (25): ACTB, AHR, AHRR, CLDN1, CLDN3, CXCL8, CYP1A1, CYP1A2, CYP1B1, GAPDH, HMOX1, IFNG, IL10, IL17A, IL1B, IL4, IL6, MUC2, MUC5AC, NFE2L2, NQO1, OCLN, TGFB1, TJP1, TNF
